Paper: PMC11601949 (part 1 of 2)
Source: Rummagene, which extracts columns of genes from supplementary tables. Genes are given as human symbols even where the study used another organism, and not in the table's order.

Column: jciinsight-9-172978-s021.xlsx-Supplementary_Table_1A-Supplementary_Table_1A_Differentially_Expressed_Genes_UC_vs_Non_IBD
Genes (78): PTP4A1, ZNF90, HBEGF, BCAS4, BRSK1, NFKBIZ, FBLN5, PHF14, CXCR1, LDLR, ARF4, CXCL8, MRGPRX3, NRSN1, UQCRHL, ANXA2, PPIAL4F, GNG10, POTEJ, STARD7, MAFF, FOXP1, CWF19L2, NACA2, PTGS2, PPIAL4E, S100A8, EDARADD, PPIAL4D, C1D, ZC3H12A, MUC4, HNRNPCL1, TAF3, POTEF, CSRNP1, FOS, ELF3, SLC40A1, OLFML3, MT1HL1, EIF5AL1, BAK1, APOBEC3A, TF, TNFAIP6, NFIC, SCOC, RFK, PPIAL4C, RPL10L, OTOA, EPHA2, POTEE, NFIB, CCDC34, LYPLA1, GMCL2, PAMR1, SLC37A1, RNF186, UCHL1, CASP5, PPIAL4A, NFATC3, EIF5B, GDF15, LCT, CTAGE1, S100A12, BCL3, TRMT5, PPIAL4G, CCL24, SPTSSA, NAMPT, AXL, YWHAB

Column: jciinsight-9-172978-s021.xlsx-Supplementary_Table_1C-Supplementary_Table_1C_Common_Differentially_Expressed_Genes_between_UC_and_CD
Genes (50): MAFF, NACA2, STARD7, TAF3, TRMT5, SLC37A1, CTAGE1, SCOC, RPL10L, SLC40A1, OLFML3, CWF19L2, HBEGF, EPHA2, MUC4, CXCR1, BCL3, ELF3, CCL28, CASP5, S100A12, SPTSSA, ANXA2, GNG10, TNFAIP6, PHF14, MT1HL1, EIF5B, CCL24, ZC3H12A, NAMPT, FOXP1, GDF15, YWHAB, CSRNP1, PAMR1, NFIB, NFKBIZ, LDLR, S100A8, UCHL1, FOS, NFATC3, ARF4, APOBEC3A, RNF186, LCT, PTGS2, BAK1, TF

Column: jciinsight-9-172978-s023.xlsx-Sheet1-Supplementary_Table_3_Proinflammatory_Gene_Expression_in_STARD7low_and_STARD7high_UC_Patients
Genes (22): IL17A, IFNG, SMAD3, IL4R, RORA, IL6, RELA, SMAD2, IL23A, IL1B, IL13, TLR5, NFKB1, IL18, IFNGR1, IL23R, IL1A, JUN, STAT6, GATA3, RORC, STAT1

Column: jciinsight-9-172978-s024.xlsx-filtered-Row-names
Genes (2393): PATJ, PDZK1IP1, NR2F1, TLR3, SIAE, MBOAT1, KIAA2013, KLF3, MME, ACOX1, ENTPD2, CARMIL2, PIM2, EDN3, RNF128, ANXA13, GCOM1, MIER3, ANKH, ADGRG3, ARHGAP44, ATP5F1A, RETSAT, PCTP, GGTLC2, HCK, STAT4, MUC3A, UHMK1, ALDH6A1, PDLIM4, PRAG1, VTA1, BKGD, SMAD7, PRSS1, TMED6, CHMP5, COL6A2, ELAPOR1, GNE, COX4I1, EPN3, FCN3, SLC44A1, ANGPT2, BAMBI, GDPD2, EVI2B, SUCLA2, SYTL1, BTG3, SAA1, CORO1A, DLC1, PI3, IDO1, PGM1, BRINP3, VNN2, ANK3, ADGRG6, BTK, TMEM212, EXOC3L4, ADD3, ADAMTS9, CRYL1, MICAL3, LRRCC1, SH3BGRL2, PHLDA1, DEFB4A, UNC13D, PLCB2, MOB3B, HMGCL, LEF1, MST1, TBX2, TNFRSF11A, TMEM38A, CFAP36, CCL21, ATP8B2, TMEM135, NBEAL2, CNNM4, CNGA1, GMFG, GIPR, CD79A, CLDN3, ACSL5, CCL4, PER3, OAF, SPINT2, ADAM19, TNFSF13B, PTP4A1, KIAA1755, CD79B, MARVELD2, CHGA, APOBR, MGP, PHGDH, AGPAT4, MYEOV, TSPAN7, PRR5L, ENO2, SERPINA3, MAP3K6, HR, HACD2, NDUFA5, COPG1, SERINC5, TNC, AGAP6, C4BPA, FGR, TMEM238L, GPR39, ENAM, OGN, PDXDC1, CACNA1A, ARHGAP42, KCTD17, GABRA2, CHRNA7, SOCS3, ADGRF1, TPH1, NXPE3, ABAT, TAMALIN, ANGPTL2, FADS1, ENTREP2, TMEM87B, TXN, ZNF395, LRRC31, FLT3LG, SFXN3, MXRA5, TMEM132A, TMEM63C, HMGA2, TLDC2, BMP3, ABHD12B, SNCAIP, LNPK, OLFML2B, TNFRSF4, PADI2, VAMP1, ITM2C, CST7, RPL3, CLASRP, TSPAN12, PATL2, RCHY1, RAB34, FRK, GUCA2A, SYDE1, MAOA, ALDH5A1, BEND7, NR4A1, MAST2, PDE6A, ALDH1A1, EFNA3, MPZL3, CD274, FAM3C, ERLIN1, SERPINE1, LILRA1, MAZ, GLIPR2, CHAC1, ARPIN, RNF43, DMAC2L, IL12RB1, POU2AF1, SRGN, C1orf115, SNAI1, GAL3ST2, CEACAM4, SLC39A8, AUH, MAPK13, ARSK, H3C10, EGR3, SAMD13, STBD1, MGAT4B, HOOK1, CPXM1, CDKL1, BCL3, PID1, PRKG2, LCN15, WAS, P2RY13, FMO5, NXPE1, ANGPTL4, NIPSNAP3A, GPR4, DENND1C, TTLL5, PLCG2, TMEM163, CFP, MARS1, ADAP1, NLGN2, PLEKHO2, CASP5, SEMA5B, UQCRC1, CEBPB, ARHGEF1, C1QTNF5, UNC45A, DEFB1, CDC50B, ANPEP, ADAM33, RPS6KA6, CCDC126, MAB21L3, CSF2RB, KLK15, WSCD1, MMP15, TIMP1, DAPP1, PRR15, ACVR2A, COL5A1, ACSF2, SLC26A4, LILRA2, TCIRG1, SORL1, FOXA1, ERBB3, AGR3, ITPKA, RMND5A, GMFB, PLEKHB2, CTDSPL, FCN1, SPPL2A, PHGR1, ZNF664, GDNF, HNF4G, SEMA3C, MTM1, RNLS, GNPTAB, EDN2, PINK1, HCAR2, AXIN2, CLCN3, KCNG1, ABRACL, TMEM141, INTS6L, ADCK2, ARHGAP35, ABHD17C, CCL4L2, SUGP2, EPHB2, PRODH, RASSF4, PPARG, SLFN11, SDHD, PLEKHN1, RPS3A, CHST2, SYT17, HSD11B1, UCK2, ATP2B1, SCG2, TSPAN3, UCN3, CHST5, AKAP5, IGFBP7, COL1A1, IDH1, LIMA1, POFUT1, TMEM82, GALNT12, MFSD2A, GOT1, OSBPL3, BCL6, SCAP, SNX15, XYLB, PGGHG, CPNE5, RORC, AHCYL2, PCK2, RGP1, HRCT1, MAML3, SLC4A4, MARCKS, AUTS2, OSBPL1A, B4GALT4, SLC36A1, EVA1A, CA2, ZAP70, ART3, PAFAH2, MDGA1, HSH2D, SORT1, PAQR5, LRRC26, NABP1, ATP5PB, VSIG10, BNIP5, PRADC1, SLC16A9, PTPN7, CCL17, FRMD1, SLC17A9, EFHC1, FCGR3B, ATOH1, CTHRC1, FAM117B, MS4A8, ABCG2, SIGLEC12, KLK10, MAST3, RAB17, SLAMF1, ALOX5, RBPMS, PDSS2, RNF125, GPRC5C, RGMB, SPI1, LRP8, A4GALT, NARS1, UPK3BL1, TIPE3, HSD11B2, PRR15L, CRYBA2, NANS, SYNC, IZUMO4, C2, TMEM98, TCN1, PIGZ, STC1, VAMP5, PTPRF, FAHD1, EPCAM, KIF13B, FAM167B, MIER1, BTBD9, MBNL3, SLC37A4, COX6C, SEMA6A, SPHK1, GALNT7, MPC2, SIPA1L2, ARHGAP9, KIF1C, CDKN2B, CR1, THY1, GALM, SPTLC1, CBLC, FPR2, TM4SF5, UNC5CL, FOXD2, ATP9A, SERPINB9, TMEM245, RPS6KA1, JUN, ABHD3, NNMT, NFIX, ABL1, ZBTB10, GAL3ST4, PIEZO1, IGSF6, BPNT1, TRABD2A, STK36, UGT2B7, NDUFA10, MFNG, KRT20, FAP, BRI3BP, SLC30A4, IGFBP6, ALPL, CES2, RFLNB, SLCO4A1, RXRA, VWF, RELT, FGFR3, GIPC1, PDZK1, DPP10, ANKS4B, PARVG, KRT8, TMEM164, PIGR, SORBS1, KRT17, PIP5K1B, SGK2, MMUT, RGS16, CLK1, OTUD7B, ANKRD13D, ATP23, LTK, FDCSP, CIITA, TOMM70, SDC4, NUDT12, AGFG2, SSTR1, NDUFS1, SH2B2, PAG1, NDUFA1, CHKB, ZNF768, CIBAR2, PYGB, XK, MT1X, PIGN, TTLL3, LRRC17, SLC6A6, ASB13, CA12, MRPL35, HADH, RBMS1, GBP1, SLC35G1, STYK1, VANGL2, NFKBID, TMIGD1, VMA22, SLC6A20, APOL2, IQGAP2, XYLT1, SLC6A14, PEX7, PAK4, RALBP1, IL20RA, CAPN13, KIAA1671, RAB11FIP4, S100A11, FABP2, ATXN7L3B, SGK1, SNX13, ETFDH, GPX8, CSAD, SCGN, SP140, IHH, CLDN14, ACOT8, THBD, ADH6, ABCA7, IL15RA, GRK5, ATP7B, MAGI1, COX4I2, PRUNE1, TST, STK38L, EFNA4, PLCD3, SPINK4, DCTPP1, TDO2, STX3, MNDA, SLC35A3, SFRP2, STEAP4, MYO1D, FOXO4, DEPDC7, TRAF1, PPARGC1A, TLN2, PRR16, IL7R, IL10RA, KCNJ15, TAGAP, KRTAP13-2, GRAMD4, CAB39, MSC, INPP5J, CXCL2, TRPV2, SMIM14, CRISPLD2, DNAI4, FAM3D, LAMA4, CALHM6, MMP10, KLHL5, SLC44A3, CFAP119, NTPCR, C1S, CSF3, GOLGA8B, GAB1, RASD1, CLEC11A, ELL2, NR3C2, APOL1, P2RY6, TPRG1L, PLA2G10, STAP2, SEPHS2, EDA, ANO10, COL23A1, NRARP, ALDOB, ESRRA, ECSCR, CRACDL, GSTM4, PDE4B, GPD1L, DBT, ERO1A, PCSK9, MARVELD3, CXCL9, CYP2W1, GCG, SULF1, TLE2, THRB, RAB11FIP1, LY96, GNA11, PHLPP2, SPAG16, ADAMTS2, XKR9, KDM4A, PIWIL2, CASP10, ZFYVE9, OVOL2, TMEM37, PRRX1, LDHD, FGFR2, FNIP2, MFGE8, SH3D19, ADCY6, WARS1, CD2AP, KLF2, TSPAN32, MEOX1, GDF15, SAA2, PANK3, SPECC1L, GLB1L2, MAGI3, ELL3, NFE2L1, CHAD, GIPC2, APPL2, RGCC, SLC17A5, LRRC32, C1orf162, NUDT4B, UBE2L6, IL2RG, DNM1, GLRX, PRRG4, LUM, LAMP5, FGD2, FAM177A1, PLEKHG6, BDH1, GBP5, AP3M2, HSD3B2, AGAP9, GRINA, PHETA1, IGF2BP2, KLHL6, TEX11, F2RL1, PRUNE2, VDR, CCL2, PRDX6, LCLAT1, TGFA, ACAT1, LRRFIP2, MARK2, SELPLG, HMGCS2, HACL2, KIF16B, FAM110C, TMCC3, NUDT15, SCG3, STEAP3, IFITM2, REG1B, ECM1, BOC, MMP25, C1QA, ARID5A, VSIG2, FCGR2A, RRAS2, FITM2, DSG2, CSF2, PRAP1, MMP23B, ANKRD40CL, MGST3, DAZAP2, FCRL5, TAF1C, RNF213, COL1A2, PDK2, ZG16, KRCC1, NTN4, FGD3, BASP1, BCL2L14, WDFY4, MT1A, ENTPD1, SECTM1, CKMT1B, BGN, TSPAN15, PLCD1, ACSL4, MLEC, PIK3R1, TYMP, PABPC1L, CXCR2, CD300LF, GLTP, RBP5, SLC46A1, CHST6, PGGT1B, PLA2G7, NUDT9, MAN2C1, PECAM1, ZBTB7C, WIPF2, CYP4F12, OPN3, ACAA2, FCRL2, F2R, SYTL4, PACSIN2, GBA3, CGN, ARRB1, CALCOCO2, GJB1, APOBEC3A, MAP7, CD72, MFSD6L, MMP12, GPR15LG, NEDD4L, LNX2, PRLR, SLC25A37, CRACD, CSGALNACT2, TSPAN6, KDF1, UGT2A3, ACOT11, FOXP3, GOLIM4, CD38, RIPOR2, TTC38, OSR1, KITLG, FKBP11, ABCG1, EIF4E3, NHSL1, BMPR1A, BCAT2, SPP1, TP53I11, SPATA6L, IMMT, CCDC69, NAPEPLD, PLCL2, NECTIN3, CHRDL2, IL6, ZNF219, DUSP16, WFDC2, AQP7, CBR3, TMEM127, SGPP2, TFPI2, TOX3, H2AC13, NID1, RND1, COL4A1, FAM151A, SUMF1, UNC5B, RASSF10, ADGRF5, VIL1, LRRC75A, EHD2, TRIM29, COL12A1, MFN2, GSTA1, CANT1, RNF138, ICOS, PAPLN, ELF4, FN3K, FILIP1L, AMN, B3GALT1, ABLIM2, VASN, ICAM2, PPM1L, SLC17A4, FBXL3, PGAP3, PPP1R3B, CMTM4, LGR6, FCGRT, SEMA5A, SST, CRB3, GRHL2, MRC2, ADPRHL1, TRPM6, CEP128, MMP28, PITPNC1, GGH, IFITM3, CYP27A1, GJB2, PDCD1, COL8A1, ZNF91, NOS3, CHMP4B, S100A9, MEF2D, CASK, CFC1, ADGRG5, SPNS2, HINT3, INHBA, SLC13A2, ARHGDIB, APP, CIMAP1B, AKR1B10, CXCL1, NFATC4, EFEMP2, TXNDC5, GJA4, SLC51B, MEOX2, IL13RA2, PTGR3, BCAS1, SMAD5, TMEM220, MYOCOS, CDX2, CTNND1, ARHGAP4, PLPBP, PDK1, TRPA1, RETREG2, LMBRD1, PKDCC, PTPRK, CCNL1, CDK20, LY6D, LFNG, FOXF1, RSBN1, MYO1F, GUCY2C, OCLN, GAL, MAGED4B, CPB1, REG1A, SIPA1L3, GZMB, VAV2, CLEC4E, SLC1A4, BMP2K, NNT, HDC, MYO1G, LGALS3, CCR1, APPL1, KLK4, LYPD8, IFFO1, RFLNA, SLC3A1, MMP7, MADCAM1, SLC27A2, NGEF, PLXDC1, PDGFRB, PNOC, ITGA5, EDN1, GLOD4, GOLPH3L, EHF, APOBEC3G, SYBU, CREB3L3, NKG7, BMAL2, H1-0, HHLA2, GLRA2, MILR1, C19orf33, RASEF, COX6A1, PPP1R14D, EAPP, CIPC, SCGB2A1, CPZ, ACADS, GABRE, SLC35F2, ENG, SLC25A27, AP1M2, BHLHA15, SLC38A5, AIFM3, KLHL17, DYSF, KLF5, USP54, CLDN4, POU2F2, RSRP1, EGLN1, SLC11A1, EPS8L1, OAS2, LGALSL, PLA2G2D, SNX30, PDCD4, GPR158, VSIG1, USH1C, NEO1, DMBT1, ARHGAP5, GPRIN2, DOLPP1, HNF1B, TUBB6, C1R, NDRG1, GDE1, BCAR3, SLC19A3, CAPN5, B3GNT3, CCL19, STRADB, SLC15A3, PGCKA1, FRRS1, NHSL3, WLS, MGAT5, ISG20, SUCLG1, TNFRSF10C, SLC35D1, NHERF1, ANKRD9, WNK2, CCDC88B, ACAD11, CBLN3, CPT2, MKNK2, SAMD9L, CAPN8, CPNE2, TTLL12, UGT1A8, PPARGC1B, CAPN2, GPR176, LAMA1, RDH5, MOGAT2, HPGD, DENND3, GLCCI1, DLD, PPP2R5E, NDFIP2, TBC1D3L, PLVAP, LCN2, AGER, FCAR, MYLIP, EPN1, CMAS, ASPG, MMP19, CEP70, SERPINB7, GHR, RELL1, CD248, C9orf40, PIK3CD, DGCR2, KDR, FOXQ1, NALF1, NEUROD1, S100A14, NXPE4, TCEA3, TMEM231, LOXL2, SOCS1, GSTM2, CA7, CPTP, PANK1, DEFA5, LRRC66, ST6GALNAC1, EPB41L3, FAM47E-STBD1, PLEKHG2, PNKP, PNPLA4, CASP6, EFCAB14, NT5DC2, PRELID3B, CKB, PILRB, PRRX2, CDH1, C5AR1, NR5A2, ARHGEF35, PLXNA2, UBL3, DLAT, PPP1R36, GOLM1, HMGN5, GUCY1A1, PKIB, CDC42BPG, LRATD1, SLC25A20, DHX30, PARP15, HOXB7, CNTFR, CXCL13, COL16A1, CCNG1, NIPAL1, LHFPL6, S100A3, LRIG3, TGM2, PNISR, HLA-G, ARHGAP32, AVPI1, SBNO2, PCBP3, TM9SF2, PRSS2, IL1A, IL1R2, COXFA4L3, MMP1, ZNF575, SPATA2, ACP5, PLAUR, CPT1A, IL1RN, PEX11A, UGT1A10, MEP1A, ST14, MYO10, ASS1, FAM20C, MAPK8IP3, SHROOM3, ZER1, SNX20, CA1, ZNF124, HK3, RNF183, SLC39A2, BHLHE40, RNF166, ITGAL, PPP2R3A, IL2RA, FMN2, TMCO1, DHRS3, SLC25A5, SLC30A10, SCPEP1, ATP13A4, LARS2, CTLA4, HES2, EAF2, APOL3, TTR, EXPH5, LSR, AP3S2, SEC31B, TTPA, MX2, ZFP91, NOS2, MROH6, NCOA4, EIF4E2, ISX, DIO3, TOM1L1, AIM2, CMTM2, GALNT5, CH25H, CLDN2, ATP12A, TMEM63B, PLLP, GLOD5, PLSCR4, TMT1A, PCK1, TUBB3, AGT, GUCY1B1, RPS6KA4, GPR162, FRYL, RFTN1, B3GALT5, CLYBL, ADAM10, MANF, SULT1A2, DDAH1, ADAMTS4, ANKMY2, COL6A3, MT1E, ELOVL7, PILRA, PRAC1, GATA6, IFI30, ALAD, TRIB2, HDAC7, VNN1, IFNAR2, NET1, MGAT4A, CHIT1, SIX5, SYT13, TSPYL2, GOT2, BEST2, HAPLN3, RHBDF2, RASGRP2, TNFRSF17, LIPH, C1orf210, SLC7A11, HSPA6, IYD, SIGLEC10, OTOP2, PWWP2B, ST6GAL2, HOXB9, NPAS4, ATP5MC1, NFE2, SNX7, MAPK11, SERPINB4, SORBS2, ATP8B1, IL17REL, FAM163B, TMEM200A, CXCL6, COBL, KRT6A, PDK4, MKRN1, CLSTN3, CLDN8, TM6SF2, MNX1, COL5A2, ATP5PO, LRRC19, PCDH20, KLK1, MAP4K1, SLC2A10, C4BPB, RGL4, NRIP1, TSC22D1, GREM1, PNKD, CDC25B, RASA4B, UQCRC2, NEURL1, KCNK5, SIRPB1, MATN2, METRNL, PDZD8, PLAT, MT1G, ERICH5, BLCAP, TLCD4, PCOLCE, MLXIP, PDPN, ANKRD44, SAA2-SAA4, SOWAHA, MRPS35, IRF9, GRAMD2B, EGFL7, LPCAT1, PARVB, MYORG, SERPINB5, DENND4C, PCED1B, HOXD12, LTBP2, SLC2A3, CPA6, MEF2B, CXCL17, ECHS1, PTGIR, MIGA1, TNNC1, USP10, HADHB, ST3GAL5, USP2, ERLN, RHOQ, ESPN, NUAK2, MS4A1, LETM1, TRO, CD300A, CYTIP, TMT1B, RTEL1, TMPRSS4, EHHADH, HSPA1B, CRELD2, CD19, ROBO1, DNAJC11, CES3, HTN3, IRF4, TUBG2, CTSS, NPTN, FSTL1, SLC25A34, DUOXA1, GPD2, CLSTN1, CHN2, TMEM38B, SGIP1, RBM6, TMEM59, MAPK12, HES4, NFKB2, MZB1, MPND, PDHA1, WDR90, STOM, CASD1, SYNE2, ARF3, ERMP1, CCL11, EVL, SMPD3, SPRR3, CXADR, SOWAHB, SLAMF6, CCDC196, CARNS1, CDH3, SMPDL3A, PROK2, CAMK2N1, CISD3, TMEM255B, LST1, NCEH1, FOXP2, IL1B, LAX1, UGT2B15, OLFM4, SULT1B1, TINCR, FBXO44, PAN2, ADGRA3, TNFRSF18, TNFRSF6B, CHGB, ITPK1, FAM47E, WNT5A, KLHL23, RUNDC3B, TXNIP, CAVIN3, ACER2, CS, GUCA2B, STAT2, THRA, LARGE1, POF1B, PLEKHG3, AEBP1, MMP9, NR4A2, HSDL2, ITGB2, BSG, APOBEC1, TNFAIP2, C19orf38, MAL, CCDC85C, SPAG4, GGT5, S1PR4, PYY, GMCL1, TTC9, AK3, TPMT, PDE3A, SRI, LIPG, MYB, VAV3, PRSS22, CD55, TMEM45B, TUBGCP6, DOK4, SLC22A4, LAG3, PRKAR1B, ATPAF1, NCOA7, IL21R, ZBED1, ADCY4, CST3, NAT2, PFKFB3, AKR1C3, STAG3, NCF1, ZNF692, FADS2, COL6A1, REP15, RIMS4, FAM168B, TRAK2, ASAP2, ATG16L2, TSPAN11, FBN1, PRDM1, CLCN2, ARHGEF12, NHEJ1, IGSF8, ZNRF3, ZBTB7B, SLC28A2, ZNF704, ARSD, MAP3K12, DPP4, CERCAM, IL17A, STRIP2, ZNRF2, MT1F, FHIP1A, TUBAL3, ABO, ECI1, KCNJ2, NLRC5, SLC35A1, BCL2A1, CNKSR3, TRHDE, SPON1, CYTH4, IFI44, COL5A3, PKP2, KIFC3, PTPRCAP, ITLN2, GPR183, CLRN3, LPCAT3, FAM8A1, CD53, MICAL2, PEX19, SERPING1, CDH17, UBA7, MGLL, SPON2, RASAL3, DUOX2, PYHIN1, DRAM1, TDP2, CFI, CHRD, IRF7, CYGB, RHPN1, PRSS3, ZNF703, FOSL1, ACBD5, MAP3K8, FSCN1, SMPDL3B, SACK1A, LEFTY1, RETNLB, PLXND1, CD22, GABBR1, SACK1E, BEST4, INSL5, ADIRF, AFDN, TEX2, HCLS1, COA7, GCNT1, SELENOM, RPL36A, PLEKHO1, SLC60A1, DEFB4B, SLAMF8, ENTPD5, SLC12A4, ITGAX, PBX4, PTPRD, USP30, PBLD, CCNJL, SERF1B, PDLIM7, FAM171A1, TRIM2, PUM2, IDH3A, SLC35D2, CLC, OSM, IGFLR1, SLC37A2, TESK2, OCRL, TNFAIP6, HIGD1A, SRD5A3, PTPRS, PEX26, FAM25C, ACY1, NPY4R, RMDN2, LILRA5, SMIM22, PTGDR, ARL6IP1, CHST11, JSRP1, TRIM22, CD44, SLC1A1, KIFC2, PAQR8, LAMP3, TMEM253, COL27A1, CAPN9, ILDR1, PSEN1, MACIR, CNTN3, C2orf72, SPMIP10, PGAP4, GPBP1L1, ACVR1C, CDS1, CRACR2A, NAMPT, LCAT, KCND3, ZSWIM5, RBM24, CYCS, NBR1, BIRC3, ITLN1, CA4, RAVER2, PNRC2, NAALADL1, TINAG, P2RY1, PLAU, MMP2, HCST, PLEKHM3, SOAT1, SUSD3, ETFB, TNFRSF12A, DDC, AKAP1, DHX32, TMEM144, SLC26A2, MXRA8, IKBIP, CENPT, HNMT, HOXD13, CFTR, FAM20A, SASH3, PIF1, C3, BARX2, LTB4R, FHL2, MYO1A, IRF6, ZNF69, SPRR1B, CCN1, IL11, FBXL14, CCL13, CEP112, DOK3, NR2F6, RIMKLA, RNF14, ZNF675, KRAS, PSAT1, NAAA, CDX1, CD177, RAMP3, A1CF, PRKACB, CEACAM7, PPP1CB, PTAFR, PRELID2, FCER1G, MLLT3, FKBP10, CTSC, IL23A, FEZ1, TFEC, SEMA7A, CLDN1, DERL3, CNN2, MYZAP, ZDHHC7, ACAP1, CERS6, RNASE1, PCYOX1, PTPRT, ARV1, SLC26A3, CALM2, HBA1, PTP4A3, GHITM, ATP1A1, SPINT1, C1orf21, FHL3, SEMA4A, DSC2, ELOVL5, ANKFN1, GPA33, FDX1, TGOLN2, DSP, TM9SF3, RGS19, XPNPEP2, TMEM71, DERA, KBTBD11, MANSC1, REG3A, PLEK, SPR, SLC22A23, MCOLN2, TNNC2, ACADSB, SEMA4G, TM4SF1, SELP, KLHL8, TOB1, CDH5, RIPK4, FFAR2, FMO4, TBC1D10C, ZBP1, FAM234A, NOTCH3, INSM1, NT5E, UNG, PTGDS, OTULINL, BATF, RAPGEF3, PLCB4, CLIP2, SLC16A1, SPARC, JAK3, GNA15, SLC41A2, CXCL8, SNX4, DOCK2, ZKSCAN1, CCDC3, DAO, HNRNPU, S100A7, LCOR, HOXA7, NUDT7, MB, MAVS, TYROBP, ZNF350, SLC22A5, ZNF844, SAMSN1, IGSF3, SYTL2, RPH3AL, SELE, KRT6B, EHBP1L1, DPP7, B4GALNT3, FBXO34, CPM, PRPS2, CD40, EMP3, CD164, PTGR1, PSTPIP1, BST2, MDFI, NBPF8, ERLIN2, EFNA1, CNNM2, FXYD3, EDNRA, DNAAF1, CLCA1, AP5M1, SCAMP3, CLEC4A, FH, NFKBIZ, IGSF9, CHI3L1, UGDH, L1TD1, CHMP3, ERGIC1, SLC7A5, PECR, GYPC, TMEM158, SLC30A1, MAL2, RIOK3, CSTA, PALS1, LENG8, PTK6, APOOL, SERPINB3, KCTD9, PTGS2, MT3, EPB41L1, PRRG2, TPSG1, MS4A12, TMEM170A, GALNT3, TYK2, AMACR, MLKL, HSD17B2, CYB5B, ZNF613, ICAM1, NUDT4, PROM2, WNK4, CEBPA, RIPOR3, SNPH, OSMR, TNIP3, PPM1B, TMEM192, SLC25A24, NRG1, LGALS2, ANO5, HEPH, SMOX, FIBIN, CHP1, MCAM, ACAA1, SUCLG2, MPP7, CHCHD10, ERBB2, RAB40B, UQCRFS1, FEV, P2RX5, SAP25, AGL, ALKBH7, UGT8, ABCD3, SULT1A1, CTH, ADAMTS14, INS-IGF2, ACO2, NEURL1B, SATB2, CHPT1, HTRA3, RAB4A, NICOL1, C1orf226, HCAR3, ARGLU1, CRAT, ALPI, RAP1GAP, CCDC47, CDC42EP2, PLEKHA6, DTX4, STK39, HGF, MFHAS1, TMEM45A, TRAF3IP3, PHYH, RHBDL2, CXCR1, LMTK2, NEU4, RAPGEFL1, SCIN, LRP6, EMILIN1, SHD, HLA-DMB, ADGRG1, TNFRSF13C, BTN2A2, CCL20, PTGR2, SMARCD3, FAM3B, SRPX2, TMEM254, NKTR, LOXL1, ST6GALNAC6, CCN4, PGRMC1, NOTCH4, VIPR1, ACSM3, CXCL11, EPB41L4B, THSD4, SLC39A14, ABCA12, MPST, REG4, SCP2, FADS3, AQP11, CLEC7A, CLEC12A, NCF2, NIPSNAP2, HEPACAM2, CDHR1, RBP2, EBI3, OXR1, PLEKHS1, C2CD4A, MT1M, ENTPD8, XBP1, SAMD11, ACSS2, KRT7, MOCS1, ATP1B3, DAB2IP, SPRR2A, BRICD5, DYNLL2, SLAMF7, RNF11, EPHX2, GEM, KYNU, TPRN, DNMBP, AAMDC, PRKAR2A, FAM53B, SELENBP1, IL4I1, SRM, VLDLR, RXFP4, HOXB13, RBP4, SACK1B, ZBTB32, CHDH, CAMK2D, GOLGA8A, TMEM9B, PLS1, GNLY, SEMA4D, NBEAL1, FCGR1A, RAB24, WASL, ACKR2, DEFA6, TESC, CEMIP, FCRL1, LCP2, PIBF1, BZW2, CTSK, CASP1, ESRP1, PF4, ADAMTSL4, C9orf152, DMTN, LPIN1, S100A12, GLDN, FAM193B, PLA2G12B, XPC, BEX1, BRCC3, MT1H, SLC67A2, CFDP1, CHMP4C, THAP4, HADHA, PTPRR, CTSA, BTBD3, A1BG, MPZL2, ATAD1, HIF1A, CCNL2, SLA, SLC6A19, CHRNA1, RGS5, RAB31, AKR1C2, B3GNT8, AZGP1, EPHX1, GJA1, EPB41, DEGS2, CD27, B3GNT6, IGDCC4, PRAC2, ACOT13, PHC2, CD74, PROS1, TLR2, MRPS9, HSD17B11, NXPE2, P3H1, BRPF3, HOXD10, CXCL5, GGT6, ALDH18A1, DOP1B, CAMK1D, MCEMP1, FAM162A, GSR, ENPP1, ENKUR, ACAP3, SLC25A23, CATSPERB, OVOL1, GFPT1, APBA1, IL1R1, ZNF57, ADA, B3GNT7, TIMP3, FOXN3, PNLIPRP2, KNTC1, ACADM, ATP5F1B, CPT1B, CCL22, PIK3R2, TNS2, TNFAIP8, ENO3, PCDH1, CACFD1, ARHGEF10L, NEDD9, ZNF468, KCTD12, CSRP2, HDAC11, LAT, CYRIA, CWH43, STARD10, TNFRSF21, SI, PKHD1L1, ALDH1A2, PLK3, NCF4, SLC9A2, CMTM7, DUOXA2, HAGHL, SEMA6D, PHB1, ORAI2, MEI1, CYP2J2, TMEM131, LRRC1, AOC1, DCN, FTH1, SERINC2, XAF1, OGT, APOBEC3C, PLXNA3, LAMB2, ROBO4, FOXA2, TMEM171, ITGAM, LAMA5, FSIP1, PARM1, FSTL3, BTBD19, TEF, S100A8, NMNAT3, NLRP1, IFT57, RBM47, EIF4EBP3, IFITM1, RAC2, RETREG1, DOK2, CD9, BTNL3, VCAN, BTNL8, SLC39A5, CMBL, CYP2S1, ST3GAL1, DUSP5, SCN9A, BATF3, VSTM2A, ATE1, GPR160, AP1AR, OAT, CLEC2D, HCCS, ITGA8, EDIL3, COX5B, NDRG2, ADGRL4, FZD8, SETD9, CCL23, P2RX1, DNAJC22, PMM1, KRTCAP3, HERC3, CHI3L2, B4GALNT2, SLC4A11, TMEM236, ANXA1, CHST15, HOXD11, SMIM5, EMID1, TRIM36, IGLL5, COL4A2, PTPRO, CHMP1B, PIGS, HOXA13, KIF21A, REC8, PCSK6, KCNN3, TSHR, IRAK3, LY6E, FRZB, NPIPB15, TGFB1, PXMP2, SYT7, ENDOD1, COX5A, LAMTOR4, FRAT2, ADAM8, CHP2, DGUOK, SPRED2, FJX1, GNAQ, ARHGEF17, IGFBP5, EIF4EBP2, CSF3R, CYP3A4, KLHL24, MSTO1, REPIN1, NIPAL3, HAVCR1, AQP8, CDHR5, DYRK2, PXDN, ADM, CDK5RAP3, B4GALT5, TMEM156, SELENOP, VMO1, ZNF746, RAMP2, PCED1A, HSPG2, TPM3, ZC3H12A, STAB1, FMNL1, SELL, CDH11, HS3ST6, LIME1, SHC2, CLDN23, AGPAT3, PTGES, CCL24, RNF152, IARS2, RNF185, NT5DC4, GPR84, PCSK1N, FCGR3A, NMT2, LYPD5, DTX3, HSF4, MXI1, COL15A1, LGR4, MMP3, SRRM2, C2CD4B, INSC, HNF1A, THEMIS2, TREM1, MASP1, FBXL17, FLNA, HOXB2, NBPF1, UGT1A1, AFG3L2, SORBS3, GAL3ST1, APLP2, SH3RF1, COL18A1, GRTP1, STX11, PLCE1, TGFBI, QPRT, COL7A1, HTRA1, UGP2, PSCA, EPB41L5, BACE2, ATP2C2, ITIH4, PPM1A, CADM1, SLC52A3, RIPOR1, ACVR1B, EVA1B, ROCK2, FZD5, MAD2L2, TFCP2L1, DEPTOR, SPMIP6, C11orf52, LGALS1, DENND11, ZDHHC23, LIMD2, CAT, STMN3, FABP1, CD300E, PFKFB2, IL18RAP, ETHE1, ADGRE2, CD3D, LAMC3, F3, PJA2, IMPA2, C11orf96, AKAP7, AQP9, F2RL2, SCNN1B, PTPN21, FER1L6, SCARB2, NDUFB9, TMEM72, HPDL, TMC8, PHLPP1, ZFC3H1, ADH1C, G0S2, B3GNT2, TTLL6, AKAP9, MFAP2, TSHZ1, DAAM1, SAA4, MUC5B, MECOM, VILL, ABCB1, FGF7, BLVRA, CDC14A, OPA1, CLEC2B, ZNF217, KIF5B, CPE, CYC1, COXFA4L2, NEIL1, HES1, AGAP1, LPAR5, COL3A1, PGF, PML, GNG12, LMNTD1, RRN3, ATP5MC3, NTRK2, CXCL10, COL9A3, LRRN2, KLF4, CRIP2, VEGFA, SPTLC2, SLC20A2, UGT2B17, RHOH, TTC39A, VPS4B, FPR1, SOX18, NR1I2, PPP1R1B, ADAMTS10, ADCY9, PAPSS2, ARHGAP25, TMEM168, HNF4A, RHOU, APOBEC3B, TMEM204, MTCL1, GBP4, CXCL3
